Source: Rummagene, which extracts columns of genes from supplementary tables. Genes are given as human symbols even where the study used another organism, and not in the table's order.

Genes (11): ACTB, H6PD, IGFBP1, LDHA, PDK1, PDK2, PDK3, PDK4, PRL, SIRT1, SLC2A1
Column: 18_2024_5362_MOESM5_ESM.docx-0-Genes

Paper: PMC11335245
